Paper: PMC2703607
Gene lists read by software from the paper's tables and supplementary files (Rummagene). Names were converted to human gene symbols, whatever the organism studied; row order is not kept.

Column: v1.xml-Table_1-Gene
Genes (7): SMAD3 SMAD1 SMAD7 CDX2 SMAD2 SMAD5 BMPR2
